Paper: PMC11889415
Source: Rummagene, which extracts columns of genes from supplementary tables. Genes are given as human symbols even where the study used another organism, and not in the table's order.

Column: jir-18-3105.nxml-Table_1-Gene
Genes (6): AGA, DCK, FLI1, LRRC15, MAN2A1, TES
